Gene lists read by software from the paper's tables and supplementary files (Rummagene). Names were converted to human gene symbols, whatever the organism studied; row order is not kept.

Genes (849): AASS, ABCA5, ABCA8, ABCC3, ABCD2, ABI3BP, ACE2, ACOXL, ACP5, ACSL1, ACSS2, ACSS3, ACVRL1, ADAM19, ADAM8, ADAMTS10, ADAMTS12, ADCY4, ADCY8, ADH1C, ADIPOQ, ADORA3, ADRA1A, AGR2, AIF1, AIM2, AK2, AK7, AKAP12, AKAP5, ALAS2, ALDH1A1, ALDH2, ALDH3A1, ALDH6A1, ALOX15, ALOX5, ALOX5AP, AMOTL2, ANGPT1, ANKRD29, ANKRD55, ANKRD63, ANPEP, APOBEC1, APOBR, APOC2, APOL4, AQP1, AQP11, AQP3, AQP5, AQP9, ARG1, ARHGAP11A, ARHGAP15, ARHGAP25, ARHGAP4, ARHGDIB, ARHGEF15, ARRB2, ASF1B, ATF3, ATP1A2, ATP1A3, ATP2C2, ATP6V0D2, ATP8B4, AURKB, AWAT1, AZGP1, B4GALT6, BAK1, BASP1, BATF3, BBOX1, BCAP29, BCAT1, BEX2, BHLHE40, BLNK, BLVRB, BMP3, BMP6, BMX, BPIFA1, BTK, BUB1, BUB1B, C17orf58, C19orf38, C1QA, C1QB, C1QC, C3, C3AR1, C7orf57, CA13, CA2, CA3, CAMK1D, CAMK2N1, CAPG, CARMIL1, CASP1, CAT, CAV1, CAV2, CAVIN1, CAVIN2, CCDC122, CCDC180, CCDC80, CCDC88A, CCKAR, CCL11, CCL13, CCL17, CCL2, CCL20, CCL22, CCL24, CCL3L1, CCL7, CCN1, CCNA2, CCNB2, CCR1, CCR2, CCR3, CCR5, CCR8, CD101, CD209, CD300A, CD300C, CD300LB, CD300LD, CD300LF, CD37, CD3D, CD3E, CD3G, CD4, CD48, CD5, CD53, CD6, CD63, CD68, CD69, CD80, CD83, CD84, CD86, CD96, CDC42BPG, CDC42EP1, CDHR3, CDK1, CDK5R1, CDKL5, CDKN1C, CDO1, CEBPE, CENPE, CES1, CFAP141, CFAP161, CFAP206, CFAP276, CFD, CFI, CFP, CH25H, CHAD, CHI3L1, CHIA, CHST4, CIDEC, CIP2A, CLCA1, CLCN5, CLDN10, CLEC10A, CLEC12A, CLEC12B, CLEC14A, CLEC3B, CLEC4A, CLEC4M, CLEC5A, CLEC7A, CLMP, CMKLR1, COL14A1, COL1A1, COL3A1, COL5A2, COL6A2, COL6A5, COLGALT2, COLQ, CORIN, CORO1A, COTL1, CPE, CPM, CPXM1, CRIM1, CRIP2, CRISPLD2, CRY2, CSF1R, CSF2RA, CSF2RB, CST7, CST8, CSTB, CTLA4, CTSK, CTSS, CTSV, CTSZ, CXCL10, CXCL14, CXCL6, CXCL9, CXCR4, CXCR6, CYB561A3, CYBA, CYBB, CYBRD1, CYP2A13, CYP2B6, CYP2E1, CYP2F1, CYP2S1, CYP39A1, CYP4B1, CYP4F2, CYP4F8, CYS1, CYSLTR1, CYTH4, CYTL1, DAGLB, DCN, DCSTAMP, DDX54, DGAT2, DHCR7, DHRS9, DIAPH3, DNAH6, DNAH8, DNASE1L3, DNMT3A, DOCK2, DOK2, DPYSL2, DYNLL2, ECT2, ECT2L, EDIL3, EDN3, EDNRB, EFEMP1, EGLN3, EGR2, EHD2, ELMOD1, ELN, EMILIN2, EMP2, ENG, ENO1, ENTREP1, EPAS1, EPB41L4A, EPHB3, EPHX1, ESM1, ESYT3, F10, F11R, F5, F7, FABP1, FABP3, FABP5, FAIM2, FAM13A, FAM162B, FAM174B, FAM20C, FBN1, FBP1, FBXO31, FCER1G, FCER2, FCGR2A, FCGR2B, FERMT3, FETUB, FGD3, FGF1, FGF7, FGFBP1, FGFR3, FGFR4, FGGY, FGL2, FIBIN, FKBP4, FLVCR2, FMO1, FMO2, FMO3, FN1, FNIP2, FOSB, FOXF1, FOXF2, FPR1, FRMD5, FSCN1, FXYD1, FXYD4, FYB1, GABRA3, GABRP, GADD45G, GALNT15, GALNT6, GALNT7, GAPT, GAS2L3, GATA2, GATM, GCNT1, GDF3, GDPD2, GFRA1, GID4, GLA, GLB1L2, GLIPR2, GLP1R, GLRX, GLT8D2, GM2A, GNA15, GOT1, GPM6A, GPNMB, GPR155, GPR183, GPR35, GPR65, GPR68, GRAMD1B, GREM2, GRIA1, GRTP1, GSTA3, GSTK1, GSTM5, GUSB, GZMA, H1-1, H1-5, H2BC3, HAUS8, HCLS1, HEXA, HEXB, HK3, HLA-DQB1, HLA-DRB1, HMGB1, HMOX1, HOATZ, HOPX, HOXB5, HP, HPGD, HPSE, HSD11B1, HSPA12A, HSPA12B, HSPA4L, HSPB1, HSPB8, HTR2B, ICAM2, ICOS, ID3, IER3, IFI30, IFIT3, IGF1, IGFBP3, IGFBP6, IGSF6, IKZF3, IL13RA2, IL18, IL1RN, IL21R, IL31RA, IL33, IL33R, IL4, IL5RA, IL7R, INHBA, INMT, INPP4B, INPP5J, IPCEF1, IQGAP3, IQUB, IRF4, IRF5, ITGA4, ITGA8, ITGAE, ITGAM, ITGAX, ITGB2, ITK, JUP, KANK3, KCNAB2, KCNJ13, KCNN3, KCNN4, KDR, KIF11, KIF1C, KIF21A, KIF22, KIF2C, KLF15, KNL1, KRT19, KRT23, KRT79, KRT80, KYNU, LACC1, LAIR1, LAPTM4B, LAPTM5, LAT, LAT2, LCN2, LCP1, LCP2, LDLRAD1, LGALS1, LGALS3, LGI2, LGMN, LHFPL2, LILRA5, LILRB3, LIMCH1, LIPA, LIPH, LIPN, LITAF, LPCAT2, LPXN, LRAT, LRP12, LRRC23, LRRC25, LRRC26, LTBP2, LTBP4, LUM, LURAP1L, LY86, LY9, LYST, MAFB, MAK, MAL2, MALT1, MAMDC2, MAN2B1, MAOB, MAP3K7CL, MAPKAPK3, MAPT, MARCKSL1, MARCO, MATK, MB, MCC, MCOLN2, MCOLN3, MCUB, ME1, MEDAG, METRNL, MFSD12, MGAT3, MICB, MITF, MKI67, MMP12, MMP13, MMP14, MMP19, MMP2, MMP25, MMP3, MRC1, MS4A4A, MS4A6A, MS4A7, MSR1, MTHFD2, MYCT1, MYH10, MYH14, MYL4, MYL7, MYO1B, MYO1F, MYO1G, MYO5A, MZB1, NAGLU, NBL1, NCAPG, NCAPG2, NCF1, NCF2, NCF4, NCKAP1L, NCR1, NDRG2, NES, NFAM1, NFIL3, NFKBIE, NKAIN4, NOS2, NPR3, NPY, NR2F2, NR4A1, NRN1, NRXN2, NTN4, NUF2, OCSTAMP, OLR1, OR5V1, OSBPL6, OTUD1, P2RX1, P2RY10, P2RY13, P2RY14, P2RY6, P4HA2, PADI4, PALS1, PAQR7, PCLAF, PCOLCE2, PCP4L1, PCSK5, PDCD1, PDCD1LG2, PDE3B, PDE5A, PDE7B, PDGFB, PDZD2, PGLYRP1, PGRMC1, PIERCE1, PIGR, PIK3CG, PIK3R5, PIR, PKD2, PLA2G2D, PLA2G4C, PLA2G7, PLAGL1, PLAU, PLBD1, PLCB2, PLCE1, PLCL2, PLD3, PLEK, PLEKHN1, PLEKHO2, PLIN2, PLK1, PLK3, PLLP, PLN, PLSCR4, PLXNC1, PNPLA7, PODXL, PON1, POR, PPBP, PPL, PRC1, PRDX6, PRG2, PRICKLE1, PRKCB, PRKCD, PRKG2, PRND, PROCR, PRSS23, PRSS35, PSAP, PSD4, PSTPIP1, PSTPIP2, PTAFR, PTGER4, PTGFR, PTGIR, PTPN14, PTPN22, PTPN7, PTPRC, PXDC1, PYGL, RAB3IL1, RABL2A, RAC2, RACGAP1, RAMP2, RAPGEF3, RASGEF1A, RASGRF2, RASGRP1, RASGRP2, RASGRP4, RASSF8, RASSF9, RBP4, RECK, RELT, RETN, RETNLB, RGS1, RGS12, RGS18, RGS5, RIIAD1, RIPK3, RIPPLY3, RNASE6, RNF128, RNF149, RNF19B, RNF39, ROS1, RRM2, RSPH1, RSPH4A, RTKN2, RTP3, RUSC2, S100A14, S100A4, S100A8, SAMSN1, SASH3, SCEL, SCGB1C1, SCGB3A1, SCGB3A2, SCIN, SCNN1B, SCNN1G, SCPEP1, SCUBE2, SDF2L1, SEC14L3, SEC14L4, SEL1L3, SELE, SELENBP1, SELP, SELPLG, SEMA3C, SEMA4D, SERPINA3, SERPINB2, SFRP1, SH3BGRL3, SH3KBP1, SH3PXD2B, SH3RF2, SLA, SLAMF6, SLAMF7, SLAMF8, SLC10A5, SLC11A1, SLC15A3, SLC16A11, SLC16A6, SLC23A2, SLC26A4, SLC29A3, SLC2A3, SLC35G2, SLC37A2, SLC38A4, SLC38A5, SLC39A4, SLC41A2, SLC4A5, SLC5A1, SLC5A12, SLC6A15, SLC6A2, SLC6A20, SLC6A9, SLC7A11, SLC7A2, SLC7A8, SLCO3A1, SMAD6, SMAD7, SMAGP, SNTN, SORBS3, SOX11, SOX2, SPATA18, SPATC1, SPC25, SPI1, SPNS3, SPP1, SPRR2G, SPRY2, SRGN, SSTR4, ST8SIA1, STAC2, STARD13, STAT4, STING1, STK33, STMND1, STXBP4, SYK, SYMPK, SYNM, TAGAP, TAMALIN, TANK, TARM1, TBX3, TBXAS1, TCF21, TCIRG1, TDO2, TEAD1, TEC, TECRL, TEF, TEK, TFEC, TFPI2, TGFBI, TGFBR3, TGM1, THBD, THBS4, THEMIS, THRSP, THY1, TIMP1, TIMP3, TINAGL1, TLR1, TLR8, TM4SF19, TMEM100, TMEM106A, TMEM204, TMEM212, TMEM26, TNC, TNFAIP3, TNFRSF18, TNFRSF4, TNFRSF9, TNFSF14, TNFSF8, TNIP3, TNNT2, TNS1, TNXB, TOP2A, TPPP3, TPX2, TREM2, TRIL, TRPC6, TSPAN12, TSPAN18, TSPAN7, TTC21A, TTC39C, TTC9, TYROBP, UBASH3A, UNC93B1, UPK1B, UPK3B, VCAN, VEGFA, VPREB3, VSNL1, VSTM2A, VTN, WDFY4, WFDC1, WNK1, WNT2, XPNPEP2, ZMYND10, ZNF365, ZNF503, ZRANB3
Column: Table_1.XLSX-mouse_Schistosomiasis-Table_S1-3_DEGs_in_a_mouse_PAH_model_induced_by_Schistosomiasis_GSE48936
Caption: mapping tool (UniProt Consortium, 2015). The lists of DEGs are shown in Supplementary Tables **S1-1**  Click here for additional data file

Genes (1590): AADAC, ABCA10, ABCA12, ABCA13, ABCA3, ABCA6, ABCA8, ABCA9, ABCB1, ABCC5, ABCD2, ABHD12B, ACADL, ACE2, ACKR1, ACOXL, ACP5, ACSS3, ACTG2, ADAM12, ADAM28, ADAMDEC1, ADAMTS14, ADAMTS4, ADAMTS9, ADAMTSL1, ADCYAP1, ADGB, ADH1A, ADH1B, ADH7, ADIPOQ, ADM, ADORA3, ADTRP, AFF3, AGBL1, AGBL2, AGBL4, AGER, AGR2, AGR3, AGTR2, AHCYL2, AHNAK2, AIM2, AK7, AK8, AK9, AKAP5, AKR1C1, AKR1C2, ALDH1A1, ALDH1A3, ALDH1B1, ALDH3A1, ALOX15, ALOX15B, ALOX5AP, ALPL, AMIGO2, AMPD1, ANGPT1, ANGPT2, ANGPTL4, ANKFN1, ANKRD1, ANKRD18A, ANKRD22, ANKRD29, ANKRD45, ANO5, ANPEP, ANXA3, APCDD1, APLN, APOBEC4, APOC1, APOD, APOH, APOL4, AQP3, AQP4, AQP5, AQP9, AREG, ARHGAP11B, ARHGAP28, ARHGEF26, ARHGEF38, ARMC2, ARMC3, ARMH1, ARRDC4, ARSL, ART4, ASPA, ASPM, ASPN, ATF3, ATP11A, ATP12A, ATP13A4, ATP1A2, ATP2C2, ATP6V0D2, AVPR1A, AXDND1, AZGP1, B3GALT2, B3GAT3, BAAT, BAIAP3, BANK1, BBS10, BBS5, BCAS1, BCAT1, BCHE, BCL11A, BCL2L11, BCO2, BDKRB1, BIVM, BLK, BLNK, BMAL1, BMP2, BMP3, BMP5, BMPR1B, BNC1, BNIPL, BPIFA1, BPIFB1, BRCA2, BRINP3, BTG4, BTK, BTN3A1, BTN3A2, BTN3A3, BTNL9, C10orf67, C11orf16, C11orf96, C12orf75, C1QA, C1QB, C1QC, C1QTNF7, C1QTNF9, C1orf116, C1orf141, C1orf162, C1orf198, C1orf87, C20orf96, C2orf66, C4BPA, C4BPB, C5, C6, C6orf118, C6orf52, C7orf57, C8B, C9orf152, CA1, CA12, CA2, CA3, CABCOCO1, CACNA2D2, CALB2, CALML4, CAPN13, CAPN9, CAPS, CAPS2, CAPSL, CARD16, CASP1, CASP5, CASQ2, CAT, CATSPERB, CAV2, CBLN4, CC2D2A, CCBE1, CCDC102B, CCDC138, CCDC141, CCDC146, CCDC148, CCDC17, CCDC170, CCDC175, CCDC181, CCDC190, CCDC191, CCDC3, CCDC30, CCDC39, CCDC40, CCDC60, CCDC68, CCDC80, CCDC81, CCL13, CCL19, CCL2, CCL20, CCL22, CCL8, CCN1, CCN2, CCNA1, CCR1, CCR2, CCR4, CCRL2, CD101, CD151, CD163L1, CD180, CD1A, CD1B, CD1C, CD207, CD209, CD27, CD274, CD36, CD3G, CD52, CD5L, CD69, CD79A, CD80, CD86, CD96, CDC20B, CDH10, CDH19, CDH2, CDH26, CDHR3, CDHR4, CDKL2, CDKL5, CEACAM5, CEACAM6, CEACAM8, CECR2, CELSR1, CEMIP2, CENPK, CEP19, CEP70, CES1, CES4A, CETN2, CFAP100, CFAP107, CFAP119, CFAP144, CFAP157, CFAP161, CFAP206, CFAP20DC, CFAP210, CFAP221, CFAP251, CFAP263, CFAP276, CFAP299, CFAP300, CFAP43, CFAP44, CFAP45, CFAP46, CFAP53, CFAP54, CFAP58, CFAP61, CFAP65, CFAP69, CFAP70, CFAP73, CFAP74, CFAP77, CFAP91, CFAP95, CFB, CFHR4, CFTR, CGNL1, CH25H, CHI3L1, CHI3L2, CHIA, CHIT1, CHL1, CHRDL2, CHRM3, CHST6, CHST9, CIAO2B, CIART, CIBAR2, CILP, CIMAP1B, CIMAP3, CIMIP1, CIMIP6, CLCA2, CLCA4, CLDN16, CLDN18, CLDN4, CLDN8, CLEC12A, CLEC4D, CLEC4E, CLEC4M, CLEC6A, CLEC7A, CLHC1, CLIC2, CLIC5, CLIC6, CLMN, CLU, CLXN, CNGA4, CNN1, CNTN6, COL10A1, COL14A1, COL15A1, COL17A1, COL1A1, COL4A1, COL5A2, COL6A1, COL6A5, COL6A6, COL8A1, COLEC10, COMP, CORIN, COX11, COX5B, COX6A1, COX7C, COX8A, CP, CPA4, CPA6, CPB2, CPE, CPM, CPXM2, CR2, CRABP2, CRISP2, CRISP3, CRISPLD1, CRLF2, CROT, CRTAC1, CRY1, CST1, CTH, CTSE, CTSH, CTSK, CWH43, CXCL10, CXCL11, CXCL13, CXCL14, CXCL2, CXCL5, CXCL6, CXCL8, CXCL9, CXCR1, CXCR2, CYBB, CYP19A1, CYP24A1, CYP27C1, CYP2B6, CYP2C18, CYP2F1, CYP2J2, CYP3A5, CYP3A7, CYP4B1, CYP4F11, CYP4X1, CYP51A1, CYTL1, DAB2, DAW1, DCC, DCDC1, DCSTAMP, DDIAS, DDIT4, DDR1, DDX21, DDX3Y, DDX60, DDX60L, DEFB4A, DEPP1, DERL3, DES, DEUP1, DGKD, DHRS3, DHRS9, DIAPH3, DIO2, DISP1, DKK1, DKK2, DLG2, DMBT1, DNAAF11, DNAAF3, DNAAF6, DNAH1, DNAH10, DNAH12, DNAH2, DNAH3, DNAH5, DNAH6, DNAH7, DNAH9, DNAI1, DNAI2, DNAI3, DNAI4, DNAI7, DNAJA4, DNAJB1, DNAJB13, DNAJC12, DNAJC5B, DNAL1, DNALI1, DNER, DPCD, DPP10, DPP4, DPT, DPYS, DRAM1, DRC1, DRC10, DRC11, DRC2, DRC3, DRC5, DRC7, DRC8, DRC9, DSC3, DSG3, DSP, DTHD1, DUOX1, DUSP14, DUSP19, DUSP5, DUSP6, DYDC1, DYNC2H1, DYNLRB2, DYNLT2B, DYNLT5, DZANK1, DZIP1L, DZIP3, ECRG4, EDIL3, EEF1A1, EFCAB12, EFCAB6, EFHB, EFHC1, EFHC2, EGF, EGFL6, EGR1, EGR2, EHF, EIF1AY, ELAPOR1, ELAPOR2, ELF3, ELF5, ELMOD1, ELOVL2, EMP1, EMP2, ENKUR, ENO4, ENPEP, ENTREP1, EPB41L5, EPGN, EPHA3, EPSTI1, ERAP2, EREG, ERICH3, ERMN, ERN2, ERP27, ESM1, ESR2, ESRRG, ESYT3, ETV1, ETV5, EVA1A, EVI2B, EYA1, EYA2, F11, F13A1, F2RL2, FABP3, FABP4, FABP6, FAIM2, FAM107A, FAM177B, FAM184A, FAM216B, FAM227A, FAM229B, FAM3B, FAM47E, FAM81A, FAM81B, FANK1, FAP, FASN, FAT2, FAT3, FBP1, FBXL13, FBXO15, FBXO32, FCAR, FCER1A, FCER1G, FCN3, FCRL5, FDCSP, FER1L6, FERMT1, FFAR2, FFAR4, FGA, FGD4, FGF10, FGF14, FGF7, FGF9, FGFBP1, FGG, FHAD1, FHDC1, FHOD3, FIBIN, FLACC1, FLNC, FLRT3, FLVCR2, FMO1, FMO3, FMO5, FNDC1, FOLR1, FOS, FOXJ1, FOXP2, FPR2, FPR3, FRAS1, FREM2, FRMPD2, FSD1L, FSIP1, FUT2, FXYD3, FYB1, FYB2, FZD3, FZD5, G0S2, GABRP, GADD45B, GADL1, GALNT15, GALNT5, GAP43, GAS2L3, GBP3, GBP4, GBP5, GBP6, GCA, GDF15, GEM, GFPT2, GFRA1, GGT5, GJA1, GJA5, GKN2, GLB1L, GLB1L2, GLB1L3, GLDN, GNAL, GOLM1, GPA33, GPAM, GPC3, GPC5, GPD1, GPM6A, GPR15, GPR162, GPR171, GPR174, GPR183, GPR87, GPX1, GPX2, GPX3, GRAMD1B, GRAMD1C, GREM1, GRHL1, GRIA1, GRK3, GRM7, GSAP, GSDMC, GSTA1, GSTA2, GSTA3, GSTM1, GSTM3, GSTP1, GSTT1, GTSF1, GUCY1A2, GYPE, GZMA, GZMK, H2AZ1, H2BC12, H2BC14, H2BC26, HAPLN1, HAS2, HBB, HBD, HBEGF, HCAR1, HCK, HDC, HECW2, HERC5, HHIP, HHLA2, HKDC1, HLA-DOB, HLA-DPB1, HLA-DQA1, HLA-DQB1, HMGB3, HMGCR, HMGCS1, HMGN3, HMOX1, HNF1B, HNF4G, HOATZ, HOPX, HORMAD1, HOXA5, HP, HPGD, HPR, HPSE2, HSD17B13, HSD17B6, HSPA1A, HSPA4L, HYDIN, ICAM1, ICAM4, ICOS, ID1, IDI1, IDO1, IER3, IFI44, IFI44L, IFI6, IFIH1, IFIT1, IFIT2, IFIT3, IFIT5, IFITM1, IFITM3, IFT172, IFT22, IFT25, IFT27, IFT38, IFT54, IFT56, IFT81, IGF1, IGFBP2, IGFBP4, IGFBP5, IGFBP6, IGSF6, IKZF2, IL13RA2, IL18R1, IL18RAP, IL1A, IL1B, IL1R2, IL1RAP, IL1RN, IL20RA, IL2RA, IL33, IL33R, IL5RA, IL6, IL7R, INHBA, INMT, INTU, IQCH, IQCK, IQUB, IRF1, IRF6, ISM1, ITGA2, ITGA5, ITGA7, ITGB3, ITGB3BP, ITGB4, ITGB6, ITGBL1, ITK, ITLN1, ITM2C, JAKMIP2, JUNB, KATNAL2, KBTBD12, KCNA3, KCNE1, KCNJ15, KCNJ16, KCNJ5, KCNK2, KCNMA1, KCNQ3, KCTD1, KDM5D, KHDRBS2, KIAA0319, KIAA2012, KIF21A, KIF24, KIF27, KIF6, KIF9, KIT, KL, KLHL13, KLHL32, KLHL4, KLK11, KLRC1, KLRC3, KLRC4, KLRD1, KLRF1, KNSTRN, KRT13, KRT14, KRT15, KRT17, KRT19, KRT23, KRT5, KRT6A, KRT6B, KRT8, KRTAP21-1, LAMA3, LAMB3, LAMC2, LAMP3, LAX1, LCA5, LCN2, LDLR, LDLRAD1, LEF1, LEKR1, LGALS1, LGALSL, LGI3, LGSN, LIAT1, LIF, LIFR, LILRB1, LIPG, LIPH, LIPN, LMNA, LMNTD1, LMO7, LMOD1, LNX2, LONRF3, LPAR3, LPCAT1, LPL, LRGUK, LRIG1, LRP2, LRRC17, LRRC18, LRRC23, LRRC34, LRRC4, LRRC43, LRRC46, LRRC49, LRRC63, LRRC71, LRRC74B, LRRIQ1, LRRK2, LRRN1, LRRN3, LRTOMT, LSAMP, LTF, LY86, LY96, LYPD6B, MAK, MAL, MANEA, MAOA, MAP1A, MAP2, MAP3K19, MAPK10, MAPRE3, MARCO, MATN3, MBIP, MC4R, MCEMP1, MCOLN2, MCOLN3, MDH1B, ME1, MEDAG, MEGF9, MEOX1, MFAP5, MFSD2A, MGAM, MIA2, MICAL2, MIF, MKS1, MMP1, MMP10, MMP12, MMP13, MMP16, MMP19, MMP3, MMP7, MMP9, MNDA, MNS1, MOGAT1, MOK, MORN2, MORN5, MOSPD2, MOXD1, MRC1, MRGPRF, MS4A1, MS4A15, MS4A2, MS4A8, MSI2, MSLN, MSMB, MSMO1, MSR1, MT1A, MT1E, MT1F, MT1G, MT1H, MT1M, MT1X, MT2A, MUC13, MUC15, MUC20, MUC21, MUC5B, MUCL3, MUSK, MX1, MXRA5, MYB, MYBL1, MYC, MYCBPAP, MYH11, MYO1B, MYOC, MYOCD, MYOM1, MZB1, NAALAD2, NABP1, NAMPT, NAPSA, NAT1, NAV3, NBEA, NCAM2, NCEH1, NCF2, NCKAP5, NCS1, NDNF, NDUFA3, NDUFA8, NDUFB4, NDUFC1, NEBL, NECAB1, NECTIN4, NEDD8, NEK10, NEK11, NEK5, NELL1, NELL2, NET1, NFATC2, NFIL3, NKG7, NLGN4X, NLGN4Y, NLRC4, NLRP2, NLRP3, NME5, NME9, NNMT, NOSTRIN, NOX4, NPAS2, NPHP1, NPNT, NPR3, NPY1R, NPY4R, NR1D2, NR4A1, NR4A2, NR4A3, NRG1, NRG4, NRK, NRXN3, NSUN7, NT5DC3, NTM, NTNG1, NTRK2, NTS, NUDC, NWD1, NXF3, OAS1, OAS2, OAS3, OASL, ODAD1, ODAD2, ODAD3, ODAD4, OGN, OLFM4, OLFML1, OLR1, OMD, OR52N1, OR52N4, OR52N5, OR5P2, OR6N2, OR8G1, ORM1, OSBPL6, OSCP1, OTULINL, OVCH1, OXTR, P2RX5, P2RX7, P2RY10, P2RY12, P2RY13, P2RY14, P4HA3, PACRG, PAPPA2, PAPSS2, PAQR5, PARD6B, PARP15, PARP9, PAX9, PCDH12, PCDH7, PCDH9, PCDHB6, PCK1, PCOLCE2, PCP4, PCSK1, PCSK2, PCYT1B, PDCD1LG2, PDE1A, PDE7B, PDE8B, PDGFD, PDGFRA, PDGFRL, PDK1, PDLIM3, PDZD2, PEBP4, PEG10, PENK, PER2, PERP, PFKFB2, PFKFB3, PFKP, PFN2, PGC, PGM2L1, PGM5, PHACTR1, PHC3, PHEX, PI15, PID1, PIERCE1, PIEZO2, PIGA, PIGR, PIH1D2, PIK3CG, PIM2, PIP, PIP5K1B, PITPNC1, PKHD1L1, PLA1A, PLA2G10, PLA2G1B, PLA2G2A, PLA2G4F, PLAAT2, PLAC8, PLAU, PLCB4, PLCH1, PLD5, PLEK, PLEKHG7, PLEKHH2, PLEKHS1, PLLP, PLN, PLPP2, PLVAP, PNLIPRP3, PNP, POF1B, POLR1H, PON3, POSTN, PPARG, PPBP, PPIL6, PPOX, PPP1R36, PPP1R3C, PRDM1, PRDX5, PRF1, PRG4, PRKG2, PRODH, PROM1, PROM2, PROS1, PRR15, PRSS12, PRSS23, PRTG, PRUNE2, PSAT1, PSENEN, PSMB3, PSMB5, PSMB9, PSPH, PTCH1, PTCHD4, PTGS2, PTPN22, PTPRO, PTPRT, PTPRZ1, PTX3, PYHIN1, PZP, RAB25, RAB27B, RAB36, RANBP17, RANBP3L, RAPGEF4, RAPGEF5, RASEF, RASGEF1B, RASGRF1, RASGRP1, RASGRP3, RASSF6, RASSF9, RBM24, RBP4, RBP7, RFTN2, RFX2, RFX3, RGS1, RGS13, RGS16, RGS18, RGS22, RGS4, RGS9, RHBDL2, RHOB, RHOBTB2, RHOH, RHPN2, RIBC1, RIGI, RIMS1, RIPK4, RND1, RNF182, ROBO2, ROPN1L, ROS1, RP1, RPGRIP1L, RPL27A, RPL38, RPL41, RPLP0, RPS13, RPS15, RPS19, RPS2, RPS25, RPS28, RPS4Y1, RPS4Y2, RPS9, RRAD, RRM2, RSAD2, RSPH1, RSPH14, RSPH4A, RSPO2, RSPO3, RTKN2, RUBCNL, RUNDC3B, RUNX2, RUVBL1, RUVBL2, RXFP1, RYR2, RYR3, S100A12, S100A2, S100A3, S100A6, S100A8, S100A9, SAA1, SAA2, SAA4, SACK1B, SACK1D, SAMD15, SAMD9, SAMD9L, SANBR, SAXO4, SCARA5, SCD, SCEL, SCGB1A1, SCGB3A1, SCGB3A2, SCIMP, SCN1A, SCN7A, SCN9A, SCNN1A, SCNN1B, SCNN1G, SCTR, SCUBE1, SDHD, SDR16C5, SDS, SEC14L3, SEC14L4, SELE, SELENOP, SELENOW, SEMA3D, SEMA3E, SERPINA3, SERPINB11, SERPINB13, SERPINB2, SERPINB3, SERPIND1, SERPINE1, SERPINE2, SERPINI1, SERPINI2, SERTAD4, SFN, SFRP1, SFRP2, SFRP4, SFTA2, SFTPC, SFTPD, SGCG, SGMS2, SGPP2, SHC3, SHISA3, SHOC1, SIAE, SIDT1, SIRPB1, SIX1, SLAMF6, SLAMF7, SLC14A1, SLC16A6, SLC19A2, SLC19A3, SLC1A1, SLC1A3, SLC22A3, SLC22A4, SLC23A1, SLC25A37, SLC26A4, SLC26A9, SLC27A2, SLC2A1, SLC38A11, SLC39A8, SLC40A1, SLC44A5, SLC4A11, SLC4A4, SLC4A5, SLC4A8, SLC5A5, SLC5A8, SLC60A1, SLC6A14, SLC6A20, SLC6A4, SLC7A11, SLC7A2, SLC7A5, SLC9C2, SLCO4C1, SLFN13, SLIT2, SLITRK6, SLN, SLPI, SMAD6, SMC4, SMCO3, SMOC2, SNTG2, SNTN, SNX10, SNX25, SNX30, SOCS3, SORBS1, SORD, SOSTDC1, SOX2, SP140, SPAG1, SPAG16, SPAG17, SPAG6, SPAG8, SPATA17, SPATA18, SPATA31G1, SPATA4, SPATS1, SPEF2, SPINK1, SPINT2, SPMIP6, SPN, SPOCK2, SPOCK3, SPON2, SPP1, SPRY4, SRD5A2, SRGAP3, ST6GALNAC1, ST6GALNAC2, ST8SIA4, ST8SIA6, STAC, STAP1, STAT1, STC1, STEAP3, STK32A, STK33, STK36, STOML3, STOX1, STX11, STXBP6, SUCNR1, SULF1, SULF2, SULT1B1, SULT1C2, SUSD2, SUSD4, SVEP1, SYDE2, SYNM, SYNPO2, SYTL3, SYTL5, TACR1, TACSTD2, TAGAP, TBX5, TCF21, TCIM, TCN1, TCTN2, TDO2, TEKT1, TEKT2, TEKT3, TENM2, TENT5C, TEX9, TF, TFAP2A, TFEC, TFPI2, TFRC, TGFB3, THBS2, THEMIS, THY1, TIMD4, TINAGL1, TLR1, TLR10, TLR3, TLR7, TM4SF19, TMC4, TMC5, TMEM100, TMEM139, TMEM147, TMEM156, TMEM163, TMEM164, TMEM17, TMEM190, TMEM212, TMEM231, TMEM232, TMEM258, TMEM41A, TMEM45A, TMEM45B, TMEM67, TMEM88, TMEM97, TMPRSS2, TMPRSS3, TMPRSS4, TNC, TNFAIP6, TNFRSF11B, TNFRSF12A, TNFRSF17, TNFRSF19, TNFRSF9, TNFSF10, TNFSF13B, TNFSF15, TNIP3, TNNC1, TNS4, TOGARAM2, TOX, TP63, TPI1, TPM2, TPPP3, TPRG1, TRAT1, TREM1, TRIB1, TRIM2, TRIM29, TRPV4, TSGA10, TSNAXIP1, TSPAN1, TSPAN11, TSPAN13, TSPAN6, TSPAN8, TTC12, TTC21A, TTC21B, TTC23L, TTC29, TTC6, TTLL6, TTLL9, TTN, TUBB4B, TUSC3, UBASH3B, UBB, UBD, UBE2W, UBXN10, UBXN11, UCHL1, UFC1, UGT2B4, UGT2B7, ULK4, UPK1B, USP13, USP44, USP9Y, UTS2B, UTY, VCAM1, VEGFD, VEPH1, VGLL3, VIPR1, VIT, VNN1, VNN2, VSIG1, VSIG4, VSNL1, VTCN1, VWA3A, VWA3B, VWC2L, WARS1, WDR38, WDR49, WDR54, WDR72, WDR93, WEE1, WFDC2, WFDC6, WIF1, WNT2, WNT5A, WWC2, XAF1, XCL1, XKR9, ZBBX, ZBED8, ZFHX4, ZFY, ZMYND10, ZMYND12, ZNF165, ZNF208, ZNF214, ZNF215, ZNF257, ZNF331, ZNF385B, ZNF385D, ZNF440, ZNF474, ZNF552, ZNF675, ZNF676, ZNF750, ZNF846
Column: Table_1.XLSX-human_PAH1-Table_S1-4_DEGs_in_human_PAH_cohort_1_GSE24988
Caption: mapping tool (UniProt Consortium, 2015). The lists of DEGs are shown in Supplementary Tables **S1-1**  Click here for additional data file

Paper: PMC4894905 (part 2 of 2)
